Paper: PMC6402185
Source: Rummagene, which extracts columns of genes from supplementary tables. Genes are given as human symbols even where the study used another organism, and not in the table's order.

Column: 12864_2019_Article_5560.nxml--Gene_symbol
Caption: growth, and in regulation of chondrogenesis and angiogenesis (Fig. 5). Of these hub genes, **1**  Summary of data for 29 hub genes reported in the previous studies of antler tip using molecular technologiesIGF1RCOL1A1COL2A1COL10A1MMP9MMP13MATN1VEGFA/CIHHPTHLH/PTH1RWNT4CSF1/CSF1RBGLAPALPLSPARCTNFSF11/TNFRSF11AFGFR1FGFR3CTSKCALCRIBSPTGFB1MGPRUNX3APODSOX9
Genes (22): ALPL, APOD, BGLAP, CALCR, COL10A1, COL1A1, COL2A1, CTSK, FGFR1, FGFR3, IBSP, IGF1R, IHH, MATN1, MGP, MMP13, MMP9, RUNX3, SOX9, SPARC, TGFB1, WNT4

Column: 12864_2019_5560_MOESM10_ESM.xlsx-Sheet1-Unnamed_0
Caption: gene coding regions were designed using Primer 5 software and listed in Additional file **10**  Table S6. Primers of the nine hub genes were used for qRT-PCR. (XLSX 9 kb)
Genes (6): DLX3, FRZB, JUNB, SMAD6, SRPX2, TNMD
